Paper: PMC2706265
Gene lists read by software from the paper's tables and supplementary files (Rummagene). Names were converted to human gene symbols, whatever the organism studied; row order is not kept.

Column: 1755-8794-2-37-S1.xls-Sheet1-Gene_Symbol
Caption: Gene set enrichment analysis was performed using the GSEA software version **1**  Additional file 1Growth Factor activation/ERBB2 gene set. List of Affymetrix probe sets and annotations used for the growth factor/ERBB2 signaling gene set used in the GSEA  Click here for file
Genes (16): ABCC3 AKR1A1 BIK CDC6 CNTNAP2 CYB561 ERBB2 FHOD1 GALE GRB7 PLEKHB2 PSMC5 PSMD9 QPRT STX3 TCAP
